Paper: PMC4931327 (part 2 of 2)
Source: Rummagene, which extracts columns of genes from supplementary tables. Genes are given as human symbols even where the study used another organism, and not in the table's order.

Column: ncomms11988-s5.xlsx-Annotated_GSE52529_fpkm_matrix-Unnamed_4
Caption: Supplementary Data 4Supplementary Data 4 include genes that were differentially expressed between cells on the muscle differentiating path versus cells on the non-muscle differentiation path. The "non_muscle vs muscle Log2 FC" column indicates the non_muscle vs muscle fold change on log2 scale
Genes (1842): AARS1, AARS2, ABCA5, ABCA6, ABCA8, ABCA9, ABCC1, ABCC3, ABHD14A, ABITRAM, ABL2, ABLIM1, ABLIM3, ACBD5, ACLY, ACOT11, ACOX2, ACSL1, ACTA1, ACTA2, ACTB, ACTC1, ACTN2, ACVR2A, ACVRL1, ADA, ADAM12, ADAM17, ADAM19, ADAM9, ADAMTS12, ADAMTS4, ADAMTS5, ADAMTS6, ADAMTSL1, ADAMTSL5, ADARB1, ADGRE2, ADM, ADORA1, ADORA2B, ADRA2A, ADRB2, ADSS2, AEBP1, AFAP1L1, AFG3L2, AGPAT5, AGXT, AHDC1, AHNAK2, AIF1L, AIP, AJUBA, AK5, AK9, AKAP12, AKAP13, AKAP6, AKR1B10, AKR1C1, AKR1C2, AKR1C3, ALDH1A1, ALDH1B1, ALDH1L2, ALDH3A2, ALDH9A1, ALDOA, ALG3, ALKBH2, ALPK2, ALPK3, ALPL, ALS2, AMD1, AMIGO2, AMOTL1, ANAPC11, ANAPC15, ANGPT1, ANGPTL4, ANK1, ANK2, ANKH, ANKRD1, ANKRD10, ANKRD11, ANKRD23, ANKS1A, ANP32B, ANPEP, ANTXR1, ANTXR2, ANXA2, ANXA4, ANXA6, AOPEP, AP1S3, AP2S1, AP3B1, APC, APLF, APOBEC3C, APOBEC3F, APOC1, APOE, APOL4, APRT, AQP1, ARCN1, ARHGAP1, ARHGAP10, ARHGAP12, ARHGAP21, ARHGAP26, ARHGAP28, ARHGAP29, ARHGAP6, ARHGEF6, ARID4A, ARL15, ARL2, ARLN, ARMC9, ARMCX1, ARNT2, ARPC1A, ARPC1B, ARPC5, ARPC5L, ARPP21, ARRB1, ARRDC3, ASAH1, ASB5, ASCC3, ASL, ASNS, ASPH, ASPN, ASS1, ATF7IP, ATIC, ATL3, ATP13A1, ATP1A1, ATP1A2, ATP1B1, ATP2A1, ATP2B1, ATP2B4, ATP5F1E, ATP5PF, ATP6V1B2, ATRX, ATXN7L1, AUTS2, AXL, AZIN2, B2M, B3GALT2, B4GALT1, BACE2, BAG3, BAZ2B, BCAS1, BCAT1, BCL10, BCL2L11, BDKRB2, BEST3, BET1, BET1L, BEX1, BGN, BICC1, BICD2, BIN1, BLVRB, BMPER, BMPR1B, BMPR2, BNC2, BOLA2B, BORCS5, BORCS7, BPGM, BPI, BRD3, BRI3, BTG2, BUB3, BZW1, C11orf24, C11orf68, C12orf57, C14orf119, C19orf47, C1QBP, C1RL, C1orf198, C20orf96, C2CD3, C4orf46, C8orf34, CA12, CACNA1S, CACNB1, CACNG1, CAD, CADM3, CALD1, CALHM5, CALM1, CALU, CAMK2A, CAMSAP2, CAP1, CAP2, CAPN12, CAPN2, CAPZB, CARD10, CARD19, CASKIN1, CASP3, CASQ2, CASS4, CAST, CAV1, CAV2, CAV3, CAVIN2, CAVIN4, CBR1, CBX1, CBX6, CCDC12, CCDC141, CCDC149, CCDC39, CCDC80, CCDC88C, CCDC91, CCDC9B, CCN1, CCN2, CCN5, CCND2, CCNG1, CCNG2, CCNK, CCNY, CCNYL1, CD109, CD248, CD320, CD34, CD44, CD59, CD82, CD9, CDA, CDC123, CDC14B, CDC42EP3, CDC42EP4, CDC73, CDCA7L, CDH13, CDH15, CDIN1, CDIP1, CDK18, CDK2AP1, CDK5RAP2, CDK6, CDKN1C, CDON, CDV3, CEBPZ, CELF2, CEMIP, CENPU, CEP112, CEP15, CEP63, CERKL, CFL2, CHAC1, CHCHD7, CHD1L, CHD3, CHD7, CHEK2, CHIT1, CHN1, CHRNA1, CHRNB1, CHRNG, CHST3, CHSY1, CHUK, CIB1, CIBAR1, CISD1, CKAP2, CKB, CLCN5, CLIC1, CLIC4, CLK1, CLMP, CLSTN2, CLU, CMBL, CNIH1, CNN2, CNN3, CNOT6, CNOT6L, CNRIP1, CNST, COA4, COA6, COBLL1, COL11A1, COL15A1, COL16A1, COL25A1, COL3A1, COL6A1, COL6A2, COL6A3, COL8A1, COL8A2, COMMD4, COMMD6, COPA, COPE, COPS3, COPS6, CORO6, CORO7, COTL1, COX6A2, COX6C, COX7A1, COXFA4, CPED1, CPLANE1, CPM, CPNE8, CPSF1, CPT1A, CRADD, CREB3, CREB3L1, CREB3L2, CREB5, CREG1, CRIM1, CRIP1, CRIP2, CRISPLD2, CRYAB, CSDE1, CSGALNACT2, CSNK1G2, CSNK1G3, CSRP2, CSTA, CSTB, CTBS, CTNNA1, CTNNAL1, CTNNB1, CTSB, CTSD, CTSL, CTSV, CTTN, CUL3, CUL4B, CXCL1, CXCL12, CXCL2, CXCL6, CXCL8, CYB5B, CYB5R1, CYP27C1, CYRIA, CYSTM1, CYTL1, DAAM1, DAAM2, DAB2, DACT1, DAG1, DAP, DAPK1, DBNDD1, DCLK1, DCN, DCUN1D4, DDAH2, DDX47, DDX60L, DEGS1, DEK, DENND5B, DEPDC7, DES, DGKD, DGKI, DHRS3, DHRS4L2, DICER1, DIO2, DIPK1A, DIPK2A, DKK1, DLC1, DLL1, DLX3, DMD, DMPK, DNAH5, DNAJB11, DNAJB6, DNAJC10, DOCK10, DOCK9, DOK1, DOK7, DPM2, DPYD, DPYSL2, DPYSL3, DRAM1, DRAP1, DSEL, DST, DTWD1, DTX4, DUSP10, DUSP5, DYNC1H1, DYNC1I1, DYNC1I2, DYNC1LI2, DYNC2I2, DYNLT3, DYRK2, DYSF, EBF1, EBF3, ECE1, ECM1, EDEM1, EDIL3, EDN1, EDNRA, EEF1B2, EEF1E1, EEF2, EFEMP1, EFHC1, EFHD1, EGFLAM, EGFR, EGLN3, EGR1, EHD3, EHD4, EIF4A1, EIF4A2, EIF4B, EIF4EBP1, EIF4EBP2, EIF4G2, EIF6, ELAVL2, ELK3, ELMOD1, ELN, ELOVL5, EMP2, EMP3, ENAH, ENG, ENO1, ENO3, ENPP4, EPAS1, EPB41L2, EPC1, EPDR1, EPHB6, EPN2, EPS8L1, ERBB3, ERCC4, ERI2, ERRFI1, ERV3-1, ETFB, EVA1C, EWSR1, EXD2, EXOC6, EXOG, EXOSC8, EXPH5, EXT1, EYA4, F11R, F13A1, F2RL1, F3, FABP3, FABP5, FADS3, FAH, FAIM, FAM107B, FAM110B, FAM114A1, FAM13C, FAM171B, FAM174B, FAM20B, FAM222B, FAM234B, FAM50A, FAM76A, FAP, FAR2, FARSB, FAS, FASTKD1, FAT1, FAU, FBL, FBLN5, FBN1, FBN2, FBXO17, FBXO32, FCHSD2, FEZ2, FGF1, FGF2, FGF7, FGFR1, FGFR4, FHL1, FHL2, FHOD1, FHOD3, FIBIN, FIBP, FIGN, FIP1L1, FITM1, FJX1, FKBP11, FKBP1A, FKBP3, FKBP5, FKBP9, FLNC, FMN1, FN1, FNDC1, FNDC3B, FNDC5, FNIP2, FOLR1, FOS, FOSB, FOSL1, FOXK1, FOXN2, FOXP2, FRAS1, FRMD4B, FRY, FSIP2, FST, FTH1, FTL, FXR1, FXYD5, FZD6, G6PD, GAB2, GABBR2, GABRE, GADD45G, GAL3ST4, GALNT5, GALNT7, GAMT, GAN, GASK1B, GATM, GBE1, GCLM, GCNT1, GDNF, GFPT2, GFRA1, GFUS, GGT5, GIT2, GJA1, GLIPR1, GLIS3, GLMN, GLS, GNAI3, GNAS, GNAZ, GNB5, GNG10, GNG12, GNG2, GNPDA1, GNPNAT1, GNS, GOLGA8B, GOLIM4, GOLPH3L, GPC1, GPR153, GPR180, GPRC5A, GPRC5B, GPX1, GPX4, GRAMD2B, GRIA1, GSG1, GSN, GSS, GSTO1, GSTP1, GTF2A2, GTF2I, GUK1, GULP1, GYPC, GYS1, H2AJ, H2AZ2, H3-3A, HACD1, HACD2, HAS2, HCLS1, HDAC2, HDAC9, HDIP1, HDLBP, HEPH, HERPUD1, HES1, HES6, HEYL, HGF, HHAT, HHIP, HIPK3, HJV, HLA-A, HM13, HMGA1, HMGA2, HNRNPA1, HOPX, HOXB7, HPS5, HRC, HRH1, HRK, HS3ST5, HS6ST2, HSBP1, HSCB, HSF2BP, HSPB1, HSPB2, HSPB3, HSPB7, HSPB8, HSPD1, HSPE1, HSPG2, HTATIP2, HTRA1, HTRA3, HYOU1, IARS1, ID1, ID2, IER3IP1, IFI16, IFI27L2, IFI6, IFITM1, IFITM10, IFITM2, IFITM3, IFNGR2, IFTAP, IGDCC4, IGF1R, IGF2, IGF2BP3, IGFBP2, IGFBP4, IGFBP5, IGFBP6, IGSF8, IKBIP, IL13RA1, IL1R1, IL20RA, IL32, IL6, IMP4, IMPDH2, INHBA, INPP4B, INPPL1, INSR, INTS9, IP6K3, IQCK, IQSEC1, IRF2, IRS1, IRX3, ITCH, ITGA11, ITGA5, ITGA6, ITGA7, ITGB1BP2, ITGB2, ITGB3BP, ITGB6, ITGB8, ITM2B, ITM2C, ITPR3, ITPRIP, JAK3, JAM2, JAM3, JDP2, JMJD1C, JPH2, JPT1, JTB, JUNB, KATNAL2, KBTBD11, KCNB1, KCNJ2, KCNJ6, KCNK1, KCNK2, KCTD9, KDELR2, KDELR3, KDM4B, KDM4C, KIAA1328, KIAA1549, KIAA1755, KIAA1958, KIF13A, KIF13B, KIF1B, KIF22, KIF5B, KIFBP, KITLG, KLF11, KLF5, KLF6, KLHL23, KLHL30, KLHL31, KLHL41, KMO, KMT2C, KRT7, KRT80, KRTAP1-5, KRTCAP2, KXD1, L1TD1, L3HYPDH, LACTB2, LAMA1, LAMA2, LAMA4, LAMB1, LAMC1, LAMP1, LANCL2, LARGE1, LARP6, LAYN, LBH, LCOR, LDB3, LDHA, LDHB, LDLR, LDLRAD2, LDLRAD3, LETM2, LGALS1, LGALS3, LGMN, LGR4, LHFPL2, LIMA1, LIMK2, LIMS2, LIN7A, LIPA, LITAF, LMBRD2, LMF1, LMF2, LMO7, LMOD3, LONP1, LOX, LOXL1, LOXL3, LPAR1, LPIN2, LRP10, LRRC17, LRRC4, LRRC47, LRRC49, LRRC75A, LRRFIP1, LRRFIP2, LSM14A, LTBP1, LTBP2, LTBP3, LUC7L3, LUM, LY6E, LY6G5C, LYPD6, LYPD6B, LYPLA2, LZTS1, MAB21L3, MACF1, MACROH2A2, MAF, MAGEF1, MAMDC2, MAML1, MAN1A1, MAN2A1, MAOA, MAP1A, MAP1B, MAP2, MAP3K20, MAP3K5, MAP3K7CL, MAP4K3, MAP7D1, MAPK14, MARCKS, MBOAT2, MBTD1, MCAM, MCFD2, MCL1, MCTP1, MCU, MDK, MEDAG, MEF2C, MEGF10, MEGF9, MELK, MEST, MEX3A, MEX3D, MFAP2, MFAP3L, MFAP4, MFAP5, MFF, MGARP, MGP, MGST1, MGST3, MICAL1, MICAL2, MICOS10, MIER2, MIF, MKNK2, MLLT11, MLPH, MMAB, MMADHC, MME, MMP11, MMP16, MMP2, MOB1B, MOK, MORF4L1, MOV10, MOXD1, MPC1, MPDZ, MPV17, MRAS, MRC2, MRPL13, MRPL3, MRPL37, MRPL4, MRPL52, MRPL54, MSI2, MSR1, MSTN, MT-ATP6, MT-ATP8, MT-CO1, MT-CO2, MT-CO3, MT-CYB, MT-ND1, MT-ND2, MT-ND4, MT-ND4L, MT-ND5, MT1E, MT1M, MT2A, MTHFD1L, MTHFD2, MTSS1, MTURN, MTX1, MUSK, MVP, MXRA7, MYBPH, MYC, MYCL, MYF5, MYG1, MYH1, MYH2, MYH3, MYH7, MYH8, MYL1, MYL11, MYL12A, MYL12B, MYL4, MYL6, MYL9, MYLK, MYMK, MYO18A, MYO5B, MYOCD, MYOD1, MYOF, MYOG, MYOM3, MYOZ2, NAMPT, NANS, NAP1L1, NAP1L3, NAT14, NAV1, NAV3, NBPF14, NCAM1, NCAPD3, NCK2, NCKAP5L, NCOA1, NCOA4, NCOA7, NDUFAF2, NDUFB3, NDUFS8, NEB, NEDD4L, NEGR1, NEK7, NES, NETO2, NEXN, NFASC, NFATC4, NFIA, NFIL3, NFIX, NFYC, NGFR, NHERF1, NHP2, NHSL1, NIBAN2, NID1, NID2, NINJ1, NIPSNAP3A, NISCH, NKAIN4, NLE1, NMD3, NME1, NME2, NMI, NOAZFP, NOB1, NOC4L, NOG, NOP16, NOP58, NPM1, NPM3, NPNT, NPR3, NQO1, NR2F1, NR2F2, NR4A2, NRBP2, NREP, NRIP1, NRIP2, NRP1, NRXN2, NRXN3, NSUN4, NT5DC2, NT5E, NTF3, NTM, NTMT1, NTN4, NUAK1, NUCB2, NUDC, NUDCD3, NUDT14, NUFIP2, NUP50, NUP54, NUP85, NUPR1, NUTF2, NXN, OAF, OAT, OBSL1, OCIAD2, OLFM2, OLFML3, OPN1SW, OPN3, OSBPL11, OSBPL3, OSMR, OSTM1, OXSR1, OXTR, P2RX6, P3H2, P4HA2, PACS2, PADI2, PALLD, PALM2AKAP2, PALMD, PARD3B, PBX1, PBXIP1, PCDH18, PCDH19, PCDH7, PCDHB11, PCNA, PCOLCE, PCYT2, PDCD4, PDCD6, PDE10A, PDE1C, PDE4DIP, PDE7B, PDGFA, PDGFB, PDGFC, PDGFRA, PDGFRL, PDIA3, PDIA4, PDLIM1, PDLIM3, PDPN, PDSS2, PEA15, PEAK1, PEBP1, PENK, PERP, PFKP, PGBD3, PGCKA1, PGM3, PGM5, PHF10, PHF19, PHGDH, PHKG2, PHLDA1, PHLDA2, PHLPP2, PID1, PIK3C2B, PIR, PITX2, PKIG, PKP4, PLA2G4C, PLAC9, PLAGL1, PLAUR, PLCB1, PLCB3, PLCB4, PLD1, PLEKHA5, PLEKHA6, PLEKHH3, PLGRKT, PLIN2, PLK2, PLOD2, PLP2, PLPP3, PLS3, PLSCR4, PLXNA1, PLXNB1, PM20D2, PMAIP1, PMEPA1, PNISR, PNP, PNPO, PODXL, POLA2, POLR1C, POLR1D, POLR2E, POLR2F, POLR3C, POLR3GL, PON2, POSTN, PPA1, PPA2, PPARG, PPFIA4, PPFIBP2, PPIF, PPM1K, PPME1, PPP1CB, PPP1R14B, PPP1R14C, PPP3CA, PRDX2, PRDX4, PRDX6, PRICKLE1, PRICKLE3, PRKAG2, PRKAG3, PRKCA, PRKX, PROCR, PRPF39, PRPS2, PRR5, PRRX1, PRSS12, PRSS3, PRTFDC1, PRUNE2, PRXL2A, PSAT1, PSMA4, PSMB8, PSMD11, PSMG1, PSMG2, PTEN, PTGDS, PTGES3L, PTGES3L-AARSD1, PTGFRN, PTGR1, PTGS1, PTK2, PTMA, PTPN12, PTPN13, PTPN21, PTPRF, PTPRO, PTPRR, PTPRS, PTTG1IP, PTX3, PURB, PXK, PXN, PYCR2, PYGB, QSOX1, R3HDM1, RAB13, RAB15, RAB23, RAB2A, RAB32, RAB34, RAB3B, RAB3IP, RAB40C, RAB8B, RABAC1, RABEPK, RACK1, RAD21, RAD23B, RAD52, RAF1, RALGPS2, RAMP1, RANBP17, RANGRF, RAP1B, RAPH1, RAPSN, RARG, RARRES1, RARRES2, RASSF2, RASSF3, RASSF4, RASSF8, RBBP4, RBBP8, RBFOX1, RBM20, RBM24, RBPJ, RBPMS, RCN2, RCSD1, RDH5, REEP1, RELL1, RETREG3, REXO2, RGS10, RGS12, RGS4, RHOA, RHOBTB1, RHOC, RHOG, RIN2, RIOK3, RIPOR2, RMND5A, RNASE4, RND3, RNF11, RNF144B, RNF152, RNF168, RNF181, RNF217, RNH1, RNPC3, ROR1, ROS1, RPA3, RPL10A, RPL12, RPL13A, RPL14, RPL17, RPL18, RPL18A, RPL19, RPL22L1, RPL27A, RPL28, RPL3, RPL35, RPL36, RPL36A, RPL37, RPL38, RPL5, RPL7A, RPL8, RPLP0, RPLP2, RPP21, RPP25L, RPS10, RPS13, RPS14, RPS16, RPS18, RPS19, RPS2, RPS21, RPS25, RPS28, RPS3, RPS4X, RPS5, RPS6, RPS6KA2, RPS8, RPS9, RPSA, RRAS, RRBP1, RTKN2, RTN2, RTN4, RUNX1, RUNX1T1, RUNX2, RUVBL2, RYR1, S100A10, S100A4, S1PR3, SAMD5, SASH1, SAT1, SBDS, SC5D, SCAF11, SCAMP3, SCN5A, SCN7A, SCN9A, SDC2, SDC3, SDC4, SDHA, SDHC, SEC13, SEC14L2, SEC23A, SEC24D, SEC31A, SEC61B, SELENOP, SELENOS, SELENOW, SEMA3C, SEMA6A, SERINC2, SERINC3, SERPINA3, SERPINE1, SERPINE2, SERPING1, SERTAD4, SESN3, SET, SFR1, SFRP4, SFXN1, SFXN3, SGCA, SGCB, SGCD, SGIP1, SGK1, SH3BGR, SHD, SHISA2, SHISA9, SHMT2, SHOC2, SHROOM3, SIGIRR, SIK1, SIPA1L1, SIRT2, SIX1, SKIL, SKP1, SKP2, SLC10A3, SLC16A4, SLC16A7, SLC1A3, SLC1A5, SLC20A1, SLC20A2, SLC25A1, SLC25A32, SLC25A37, SLC25A5, SLC29A1, SLC2A12, SLC30A7, SLC31A1, SLC35E3, SLC35F2, SLC35F6, SLC38A3, SLC38A4, SLC39A11, SLC39A14, SLC39A7, SLC40A1, SLC41A2, SLC44A2, SLC46A3, SLC4A4, SLC68A1, SLC7A11, SLC7A6, SLC7A7, SLC8A1, SLC9A4, SLF2, SLFN12, SLIT2, SLIT3, SLITRK4, SMAGP, SMARCA2, SMARCE1, SMG6, SMIM14, SMIM29, SMPX, SMURF2, SMYD1, SNAP23, SNAPC1, SNAPC5, SNCG, SNRK, SNRNP25, SNRPD1, SNRPN, SNTB1, SNTB2, SNURF, SNX18, SNX2, SNX6, SNX9, SORBS1, SORBS2, SORBS3, SORT1, SOX11, SOX4, SOX6, SPACA9, SPATS2L, SPDL1, SPECC1, SPEG, SPHK1, SPINT2, SPOCD1, SPOCK1, SPON2, SPOUT1, SPR, SPTAN1, SPTBN1, SPTLC3, SQLE, SQOR, SQSTM1, SRGN, SRM, SRP14, SRPK1, SRPK3, SRPRB, SRPX2, SRRM1, SSPN, SSU72, ST3GAL1, ST7L, ST8SIA2, STAC3, STAMBPL1, STARD13, STAT2, STAT3, STEAP1, STEAP1B, STEAP2, STEAP3, STK17A, STK17B, STK32B, STK4, STMN1, STOM, STOML2, STON2, STRN3, STX12, SUGCT, SULF1, SULT1A1, SUPT3H, SURF4, SUSD2, SWAP70, SYCP3, SYDE2, SYNC, SYNPO2, SYNPO2L, SYT11, SYT15, SYTL2, TACC2, TAGLN2, TALDO1, TAMALIN, TANC2, TAX1BP1, TAX1BP3, TBC1D1, TBC1D19, TBPL1, TBX3, TCAF1, TCEA1, TCEAL3, TCF4, TCF7L1, TDG, TDP2, TDRKH, TEAD1, TEAD2, TEAD4, TENM2, TENT4B, TENT5A, TEP1, TES, TET1, TET3, TEX2, TFDP2, TFPI2, TGFB2, TGFBI, TGFBR2, TGFBR3, THAP2, THBD, THBS1, THSD1, THSD4, TIAM2, TIMM8B, TIMP1, TIMP3, TIPARP, TJP1, TK2, TKT, TLCD3A, TLE3, TLE5, TLNRD1, TM4SF1, TMBIM6, TMCC1, TMED4, TMEFF2, TMEM108, TMEM117, TMEM144, TMEM150A, TMEM154, TMEM158, TMEM169, TMEM178A, TMEM182, TMEM237, TMEM263, TMEM35B, TMEM43, TMEM47, TMEM64, TMEM98, TMOD3, TMSB10, TMSB15B, TMT1B, TMTC1, TNC, TNFAIP2, TNFAIP6, TNFRSF11B, TNFRSF12A, TNFRSF1A, TNFRSF25, TNFSF4, TNIP1, TNK2, TNNC1, TNNC2, TNNI1, TNNT1, TNNT2, TNNT3, TNRC6B, TNS1, TNS2, TOB1, TOM1L2, TOMM34, TOMM5, TOMM7, TP53I11, TP53INP1, TPBG, TPI1, TPM1, TPM4, TPPP3, TRAM1, TRAM2, TRAP1, TRDMT1, TRHDE, TRIB1, TRIB3, TRIM26, TRIM34, TRIM36, TRIM52, TRIM55, TRIM8, TRIO, TRIOBP, TRIT1, TSC1, TSC22D1, TSC22D2, TSC22D3, TSGA13, TSLIG3A, TSPAN12, TSPAN14, TSPAN3, TSPAN33, TSPAN5, TSPAN7, TSPO, TSPYL4, TSTD1, TTC13, TTC39B, TTC8, TTC9, TTN, TUBA1A, TUBB2B, TUBB6, TUFT1, TULP4, TWF1, TWF2, TWIST2, TXLNA, TXN, TXNDC5, TXNRD1, UACA, UAP1, UBA7, UBE2E2, UBE2J1, UBE2L6, UBL7, UBR1, UCP2, UEVLD, UGDH, UNC13B, UNC45B, UPP1, UPRT, USF2, USP11, USP12, USP13, USP2, USP22, USP24, USP40, USP53, USP9X, UTP6, UTRN, VAMP5, VASH2, VCAM1, VEGFA, VEPH1, VGLL2, VGLL3, VIM, VOPP1, VPS13A, VPS13D, VPS37B, VPS51, VRK2, VSIG10, VSIR, VSTM4, VTI1B, WARS1, WBP2, WDFY2, WDR1, WDR70, WIPF3, WLS, WNT2B, WNT5A, WNT5B, WSB1, WWC2, XAF1, XG, XIRP1, XRCC5, XYLT1, YARS1, YIF1A, YIPF2, YIPF5, YOD1, YPEL1, YWHAE, YWHAG, ZBTB16, ZBTB18, ZBTB20, ZBTB25, ZBTB38, ZBTB43, ZC3H11D, ZC3H13, ZCCHC24, ZDHHC13, ZDHHC17, ZDHHC2, ZEB1, ZEB2, ZFAND6, ZFHX4, ZFP14, ZFP36, ZFP36L1, ZFP36L2, ZMPSTE24, ZNF106, ZNF211, ZNF22, ZNF254, ZNF395, ZNF397, ZNF431, ZNF469, ZNF555, ZNF556, ZNF608, ZNF692, ZNF704, ZNF705G, ZNF711, ZNF714, ZNFX1, ZSCAN2, ZSWIM6, ZYX
